Paper: PMC8312452
Gene lists read by software from the paper's tables and supplementary files (Rummagene). Names were converted to human gene symbols, whatever the organism studied; row order is not kept.

Column: aging-13-203260-s003.xlsx-Table_S3-Unnamed_2
Caption: infiltrating score of 16 immune cells and the activity of 13 immune-related pathways [54]. **Supplementary Table 3**
Genes (28): B2M BACH2 BTLA CCL16 CCL17 CCL5 CD1A CD2 CD4 CD40 CD83 CD8A CLEC4C CMA1 CXCL10 DDX4 EVI2B GPR146 HLA-E IDO1 IFNG IL12RB2 ITM2C KLRC1 PDCD1 PMCH PRF1 VSIR

Column: aging-13-203260-s003.xlsx-Table_S3-Unnamed_3
Caption: infiltrating score of 16 immune cells and the activity of 13 immune-related pathways [54]. **Supplementary Table 3**
Genes (26): BANK1 CCL22 CD19 CD1E CD226 CD274 CD38 CD58 CD68 CXCL13 CXCR3 GZMA HLA-A HSD17B11 IFIT1 KLRF1 LAG3 LAIR2 LAMP3 MS4A2 PLAT SELP TBX21 TMPRSS6 TPO VSIR

Column: aging-13-203260-s003.xlsx-Table_S3-Unnamed_4
Caption: infiltrating score of 16 immune cells and the activity of 13 immune-related pathways [54]. **Supplementary Table 3**
Genes (23): AHR BLK CCL1 CCND1 CD160 CD209 CD27 CD70 CD8B CLEC5A CTLA4 CTSC CXCR5 GZMB HLA-C IFIT2 KDM6B LGALS9 SMAD2 TAP1 TGFBR2 THEMIS2 TPSAB1

Column: aging-13-203260-s003.xlsx-Table_S3-Unnamed_5
Caption: infiltrating score of 16 immune cells and the activity of 13 immune-related pathways [54]. **Supplementary Table 3**
Genes (18): BTLA CCL13 CD244 CD28 CXCL10 CXCL2 CXCR6 CYBB GLYR1 ICOSLG IFIT3 IL3RA LAPTM4B LGMN MEGF9 PDCD1LG2 STAT4 TNFRSF9

Column: aging-13-203260-s003.xlsx-Table_S3-Unnamed_6
Caption: infiltrating score of 16 immune cells and the activity of 13 immune-related pathways [54]. **Supplementary Table 3**
Genes (16): CCL14 CD274 CD38 CD40LG CD79A CXCL13 FUCA1 GATA3 HLA-DQB1 ICOS IRF7 MNDA NECTIN3 PLAUR SLAMF1 TFRC

Column: aging-13-203260-s003.xlsx-Table_S3-Unnamed_7
Caption: infiltrating score of 16 immune cells and the activity of 13 immune-related pathways [54]. **Supplementary Table 3**
Genes (17): AIM2 CD79B CD80 CTLA4 CXCL9 F5 GPNMB HLA-DQB2 ICOS IL12RB2 IL26 IRF8 ISG20 NLRP12 RNF145 TGFBR3 TNFSF14

Column: aging-13-203260-s003.xlsx-Table_S3-Unnamed_8
Caption: infiltrating score of 16 immune cells and the activity of 13 immune-related pathways [54]. **Supplementary Table 3**
Genes (16): FCRL1 GNLY HAVCR2 HLA-DQA2 HS3ST2 IL11RA LILRA4 LTA MMP7 MX1 NETO2 PADI4 PDCD1LG2 SLAMF1 TIGIT TNFSF15

Column: aging-13-203260-s003.xlsx-Table_S3-Unnamed_9
Caption: infiltrating score of 16 immune cells and the activity of 13 immune-related pathways [54]. **Supplementary Table 3**
Genes (16): ADAT2 CCL11 CSF2 FCRL3 GZMB HLA-DQA1 ICAM1 KLRD1 LAG3 LGMN MX2 PHEX SELL TIGIT TNFRSF18 TNFSF18

Column: aging-13-203260-s003.xlsx-Table_S3-Unnamed_10
Caption: infiltrating score of 16 immune cells and the activity of 13 immune-related pathways [54]. **Supplementary Table 3**
Genes (15): CD70 CHST2 HLA-A HVCN1 IFNG IL4I1 IRF4 LAIR1 MMP9 MX2 PLD4 RSAD2 TNFRSF25 TNFSF4 TRANK1

Column: aging-13-203260-s003.xlsx-Table_S3-Unnamed_11
Caption: infiltrating score of 16 immune cells and the activity of 13 immune-related pathways [54]. **Supplementary Table 3**
Genes (14): CTLA4 CXCL9 HLA-DMA IL12A IL33 PRKCQ PTCRA RALGPS2 TIGIT TM4SF19 TNFRSF4 TNFSF10 TNFSF8 TNFSF9

Column: aging-13-203260-s003.xlsx-Table_S3-Unnamed_12
Caption: infiltrating score of 16 immune cells and the activity of 13 immune-related pathways [54]. **Supplementary Table 3**
Genes (9): ANXA1 CXCL12 FCRL5 HLA-DOB ICOSLG IL12B NFE2L3 TNFRSF8 TNFSF9

Column: aging-13-203260-s003.xlsx-Table_S3-Unnamed_13
Caption: infiltrating score of 16 immune cells and the activity of 13 immune-related pathways [54]. **Supplementary Table 3**
Genes (8): CXCL10 HLA-DRB1 IRF1 KIR3DL1 LIMA1 SIRPG TLR2 TNFRSF9

Column: aging-13-203260-s003.xlsx-Table_S3-Unnamed_14
Caption: infiltrating score of 16 immune cells and the activity of 13 immune-related pathways [54]. **Supplementary Table 3**
Genes (8): BMPER CD86 HFE IL1R2 LPXN PLA2G2D PRF1 TNFSF14

Column: aging-13-203260-s003.xlsx-Table_S3-Unnamed_15
Caption: infiltrating score of 16 immune cells and the activity of 13 immune-related pathways [54]. **Supplementary Table 3**
Genes (7): BMP8A HLA-B ICOS IL2RG ITGA2 PDCD1 STAT1

Column: aging-13-203260-s003.xlsx-Table_S3-Unnamed_16
Caption: infiltrating score of 16 immune cells and the activity of 13 immune-related pathways [54]. **Supplementary Table 3**
Genes (7): CCL5 CXCL11 HLA-DRB5 HSDL2 LAIR1 MX1 TBX21

Column: aging-13-203260-s003.xlsx-Table_S3-Unnamed_17
Caption: infiltrating score of 16 immune cells and the activity of 13 immune-related pathways [54]. **Supplementary Table 3**
Genes (6): HLA-DOA HMOX1 HTATIP2 IL21R LCK TNFRSF8

Column: aging-13-203260-s003.xlsx-Table_S3-Unnamed_18
Caption: infiltrating score of 16 immune cells and the activity of 13 immune-related pathways [54]. **Supplementary Table 3**
Genes (6): CD276 FKBP1A HLA-DPB1 IL17B TNFSF15 TRAF3IP3

Column: aging-13-203260-s003.xlsx-Table_S3-Unnamed_19
Caption: infiltrating score of 16 immune cells and the activity of 13 immune-related pathways [54]. **Supplementary Table 3**
Genes (6): CD86 HLA-DRA TIGIT TIRAP TNFRSF14 TNFRSF9

Column: aging-13-203260-s003.xlsx-Table_S3-Unnamed_20
Caption: infiltrating score of 16 immune cells and the activity of 13 immune-related pathways [54]. **Supplementary Table 3**
Genes (5): CCR8 IDO2 IL33 ILF2 MAL

Column: aging-13-203260-s003.xlsx-Table_S3-Unnamed_21
Caption: infiltrating score of 16 immune cells and the activity of 13 immune-related pathways [54]. **Supplementary Table 3**
Genes (5): CD276 CX3CR1 LILRB1 LTA PTGES

Column: aging-13-203260-s003.xlsx-Table_S3-Unnamed_22
Caption: infiltrating score of 16 immune cells and the activity of 13 immune-related pathways [54]. **Supplementary Table 3**
Genes (6): CCR8 CD40 DOK2 HLA-F SLC35F2 TNFRSF12A

Column: aging-13-203260-s003.xlsx-Table_S3-Unnamed_23
Caption: infiltrating score of 16 immune cells and the activity of 13 immune-related pathways [54]. **Supplementary Table 3**
Genes (6): CD6 HLA-G IL21R SCARB1 TNFRSF4 TNFSF12

Column: aging-13-203260-s003.xlsx-Table_S3-Unnamed_24
Caption: infiltrating score of 16 immune cells and the activity of 13 immune-related pathways [54]. **Supplementary Table 3**
Genes (6): AHCYL1 CD14 CSF3 HLA-DMB PAG1 TNFSF14

Column: aging-13-203260-s003.xlsx-Table_S3-Unnamed_25
Caption: infiltrating score of 16 immune cells and the activity of 13 immune-related pathways [54]. **Supplementary Table 3**
Genes (6): BLNK HHLA2 HLA-DPA1 LAX1 SOCS2 TNFSF4

Column: aging-13-203260-s003.xlsx-Table_S3-Unnamed_26
Caption: infiltrating score of 16 immune cells and the activity of 13 immune-related pathways [54]. **Supplementary Table 3**
Genes (5): BMP3 CD244 ETV7 IFIT3 PLEK

Column: aging-13-203260-s003.xlsx-Table_S3-Unnamed_27
Caption: infiltrating score of 16 immune cells and the activity of 13 immune-related pathways [54]. **Supplementary Table 3**
Genes (5): BCL2L1 CD274 CX3CL1 PIK3CD RETNLB

Column: aging-13-203260-s003.xlsx-Table_S3-Unnamed_28
Caption: infiltrating score of 16 immune cells and the activity of 13 immune-related pathways [54]. **Supplementary Table 3**
Genes (5): BMP5 HAVCR2 IFIT2 RRAGB SLAMF1

Column: aging-13-203260-s003.xlsx-Table_S3-Unnamed_29
Caption: infiltrating score of 16 immune cells and the activity of 13 immune-related pathways [54]. **Supplementary Table 3**
Genes (5): ACSL4 CD27 CXCR2 ISG15 XCL1

Column: aging-13-203260-s003.xlsx-Table_S3-Unnamed_30
Caption: infiltrating score of 16 immune cells and the activity of 13 immune-related pathways [54]. **Supplementary Table 3**
Genes (5): BTLA CHRNA6 GPR171 OAS2 TNFRSF10D

Column: aging-13-203260-s003.xlsx-Table_S3-Unnamed_31
Caption: infiltrating score of 16 immune cells and the activity of 13 immune-related pathways [54]. **Supplementary Table 3**
Genes (5): BATF BMP2 LGALS9 REL XCL2

Column: aging-13-203260-s003.xlsx-Table_S3-Unnamed_32
Caption: infiltrating score of 16 immune cells and the activity of 13 immune-related pathways [54]. **Supplementary Table 3**
Genes (5): CXCL14 LAX1 OAS3 TBX21 TMIGD2

Column: aging-13-203260-s003.xlsx-Table_S3-Unnamed_33
Caption: infiltrating score of 16 immune cells and the activity of 13 immune-related pathways [54]. **Supplementary Table 3**
Genes (5): ADPRH CCL28 CD2 CD28 CD44

Column: aging-13-203260-s003.xlsx-Table_S3-Unnamed_34
Caption: infiltrating score of 16 immune cells and the activity of 13 immune-related pathways [54]. **Supplementary Table 3**
Genes (5): CD48 CD53 CXCL3 PPARG TNFRSF4

Column: aging-13-203260-s003.xlsx-Table_S3-Unnamed_35
Caption: infiltrating score of 16 immune cells and the activity of 13 immune-related pathways [54]. **Supplementary Table 3**
Genes (5): ANKRD10 BMP6 BST2 KLHL6 TNFRSF25

Column: aging-13-203260-s003.xlsx-Table_S3-Unnamed_36
Caption: infiltrating score of 16 immune cells and the activity of 13 immune-related pathways [54]. **Supplementary Table 3**
Genes (5): CCL21 CD274 CD40LG OAS1 SLAMF6

Column: aging-13-203260-s003.xlsx-Table_S3-Unnamed_37
Caption: infiltrating score of 16 immune cells and the activity of 13 immune-related pathways [54]. **Supplementary Table 3**
Genes (5): ADORA2A CASP1 CD40 CXCL9 NOX1

Column: aging-13-203260-s003.xlsx-Table_S3-Unnamed_38
Caption: infiltrating score of 16 immune cells and the activity of 13 immune-related pathways [54]. **Supplementary Table 3**
Genes (5): CCL23 LY75 PLA2G2A SIT1 VTCN1

Column: aging-13-203260-s003.xlsx-Table_S3-Unnamed_39
Caption: infiltrating score of 16 immune cells and the activity of 13 immune-related pathways [54]. **Supplementary Table 3**
Genes (5): CD160 IFIT1 IL6 NPTN TNFRSF4

Column: aging-13-203260-s003.xlsx-Table_S3-Unnamed_40
Caption: infiltrating score of 16 immune cells and the activity of 13 immune-related pathways [54]. **Supplementary Table 3**
Genes (5): CD44 CD79A IFITM3 SSTR3 TNFRSF18

Column: aging-13-203260-s003.xlsx-Table_S3-Unnamed_41
Caption: infiltrating score of 16 immune cells and the activity of 13 immune-related pathways [54]. **Supplementary Table 3**
Genes (5): CD247 GRSF1 IL17RD IL1RN TNFSF18
